Paper: PMC6185985 (part 4 of 7)
Source: Rummagene, which extracts columns of genes from supplementary tables. Genes are given as human symbols even where the study used another organism, and not in the table's order.

Column: 41467_2018_6498_MOESM7_ESM.xlsx-Sheet1-Unnamed_207
Caption: (Supplementary Table 2) to identify gene-set signatures representing highly expressed cell-type-specific genes (Supplementary data **4**)  Supplementary Data 4
Genes (12): KATNAL1, ARHGAP23, ASPNAT, TUBB6, CHST9, SEL1L3, PTPRK, MYORG, PKIA, HSPA13, DNAJC6, TGIF1

Column: 41467_2018_6498_MOESM7_ESM.xlsx-Sheet1-Unnamed_208
Caption: (Supplementary Table 2) to identify gene-set signatures representing highly expressed cell-type-specific genes (Supplementary data **4**)  Supplementary Data 4
Genes (11): WIPI1, ATP11A, BTG3, TMEM97, SLC38A2, KNDC1, ENAM, ATRNL1, PARVB, LRRTM2, IL22RA1

Column: 41467_2018_6498_MOESM7_ESM.xlsx-Sheet1-Unnamed_209
Caption: (Supplementary Table 2) to identify gene-set signatures representing highly expressed cell-type-specific genes (Supplementary data **4**)  Supplementary Data 4
Genes (12): OXCT1, MTCL1, RAP1GAP2, SLC28A3, HACD1, GADD45G, CBLB, OAF, FAM110B, SCD, FMNL3, MECOM

Column: 41467_2018_6498_MOESM7_ESM.xlsx-Sheet1-Unnamed_210
Caption: (Supplementary Table 2) to identify gene-set signatures representing highly expressed cell-type-specific genes (Supplementary data **4**)  Supplementary Data 4
Genes (12): INPP5F, MMP2, PTP4A3, NT5E, MMRN1, LMO2, SLC2A10, RNF150, RPL10, C1QC, HPGD, H1-5

Column: 41467_2018_6498_MOESM7_ESM.xlsx-Sheet1-Unnamed_211
Caption: (Supplementary Table 2) to identify gene-set signatures representing highly expressed cell-type-specific genes (Supplementary data **4**)  Supplementary Data 4
Genes (11): LIPH, KBTBD11, LUZP1, GREM1, CYP1A1, MRGPRG, CGNL1, HK1, DAPK2, PLCH1, PRSS23

Column: 41467_2018_6498_MOESM7_ESM.xlsx-Sheet1-Unnamed_212
Caption: (Supplementary Table 2) to identify gene-set signatures representing highly expressed cell-type-specific genes (Supplementary data **4**)  Supplementary Data 4
Genes (12): PEG3, JAKMIP3, SNRK, HLA-DPB1, VWA5B2, TBL1Y, ZNF107, SLC39A8, ANXA1, CCND2, IFI30, SLC30A8

Column: 41467_2018_6498_MOESM7_ESM.xlsx-Sheet1-Unnamed_213
Caption: (Supplementary Table 2) to identify gene-set signatures representing highly expressed cell-type-specific genes (Supplementary data **4**)  Supplementary Data 4
Genes (12): CDH12, CADPS, COL16A1, MT1M, SLFN5, SLC35D3, FUT9, LIPG, GNG2, FMNL2, TSPAN14, MLXIPL

Column: 41467_2018_6498_MOESM7_ESM.xlsx-Sheet1-Unnamed_214
Caption: (Supplementary Table 2) to identify gene-set signatures representing highly expressed cell-type-specific genes (Supplementary data **4**)  Supplementary Data 4
Genes (11): THSD7A, VPS37A, TNFAIP8, KLF15, PAM, ACMSD, PRSS23, ITM2C, TTN, CEBPB, UPP1

Column: 41467_2018_6498_MOESM7_ESM.xlsx-Sheet1-Unnamed_215
Caption: (Supplementary Table 2) to identify gene-set signatures representing highly expressed cell-type-specific genes (Supplementary data **4**)  Supplementary Data 4
Genes (9): ZNF117, EPHX2, MSLN, APBA1, GPRC5A, PLCL2, PARM1, SPON2, CSRNP3

Column: 41467_2018_6498_MOESM7_ESM.xlsx-Sheet1-Unnamed_216
Caption: (Supplementary Table 2) to identify gene-set signatures representing highly expressed cell-type-specific genes (Supplementary data **4**)  Supplementary Data 4
Genes (10): SLC8A2, BACE2, TMEM51, CD82, EPS8, IER2, RLN3, LAMB1, GRB10, TRIM2

Column: 41467_2018_6498_MOESM7_ESM.xlsx-Sheet1-Unnamed_217
Caption: (Supplementary Table 2) to identify gene-set signatures representing highly expressed cell-type-specific genes (Supplementary data **4**)  Supplementary Data 4
Genes (10): H2BC21, FAM111A, HLA-B, GHRL, P4HB, MEIS3, RHOBTB3, DSP, SWAP70, IFI16

Column: 41467_2018_6498_MOESM7_ESM.xlsx-Sheet1-Unnamed_218
Caption: (Supplementary Table 2) to identify gene-set signatures representing highly expressed cell-type-specific genes (Supplementary data **4**)  Supplementary Data 4
Genes (11): ST3GAL1, OXT, DLGAP4, PELI2, LMO3, EFNB3, RPS6KA3, TPM1, CRCT1, HOXB2, AP3B2

Column: 41467_2018_6498_MOESM7_ESM.xlsx-Sheet1-Unnamed_219
Caption: (Supplementary Table 2) to identify gene-set signatures representing highly expressed cell-type-specific genes (Supplementary data **4**)  Supplementary Data 4
Genes (11): CACNA1H, RADX, MARCKSL1, DNAJC12, CHSY1, ZNF114, CTAG2, CDIN1, COCH, CYTH3, PAK3

Column: 41467_2018_6498_MOESM7_ESM.xlsx-Sheet1-Unnamed_220
Caption: (Supplementary Table 2) to identify gene-set signatures representing highly expressed cell-type-specific genes (Supplementary data **4**)  Supplementary Data 4
Genes (11): GNAZ, DNAJB9, ARHGAP23, RRAGD, RBPMS, HES4, RAB12, DKK3, GCNT3, ACTC1, CCND1

Column: 41467_2018_6498_MOESM7_ESM.xlsx-Sheet1-Unnamed_221
Caption: (Supplementary Table 2) to identify gene-set signatures representing highly expressed cell-type-specific genes (Supplementary data **4**)  Supplementary Data 4
Genes (11): DDIT4, CSAG1, C6, SMARCA2, RPS6KA2, ITGB2, MBP, ST8SIA3, F2R, AK8, PGGHG

Column: 41467_2018_6498_MOESM7_ESM.xlsx-Sheet1-Unnamed_222
Caption: (Supplementary Table 2) to identify gene-set signatures representing highly expressed cell-type-specific genes (Supplementary data **4**)  Supplementary Data 4
Genes (11): FKBP1A, HPX, AMT, ETS2, ATP1B1, NCAM1, SYDE1, EIF4A2, GRAMD4, CXCL2, S100A13

Column: 41467_2018_6498_MOESM7_ESM.xlsx-Sheet1-Unnamed_223
Caption: (Supplementary Table 2) to identify gene-set signatures representing highly expressed cell-type-specific genes (Supplementary data **4**)  Supplementary Data 4
Genes (11): G0S2, MSX1, TPPP, TM7SF2, ANK1, SH3BP4, CSGALNACT1, OSBPL6, RFTN1, TMOD1, TMCC3

Column: 41467_2018_6498_MOESM7_ESM.xlsx-Sheet1-Unnamed_224
Caption: (Supplementary Table 2) to identify gene-set signatures representing highly expressed cell-type-specific genes (Supplementary data **4**)  Supplementary Data 4
Genes (10): MYL12A, TUBB2B, APEX2, ABHD14A, QDPR, REST, CASP4, RTN1, INSR, ACSL1

Column: 41467_2018_6498_MOESM7_ESM.xlsx-Sheet1-Unnamed_225
Caption: (Supplementary Table 2) to identify gene-set signatures representing highly expressed cell-type-specific genes (Supplementary data **4**)  Supplementary Data 4
Genes (11): CASP4, TPD52, ZNF217, IRS2, RND3, SLC38A1, APOD, OCRL, RCBTB2, FGF12, SRGN

Column: 41467_2018_6498_MOESM7_ESM.xlsx-Sheet1-Unnamed_226
Caption: (Supplementary Table 2) to identify gene-set signatures representing highly expressed cell-type-specific genes (Supplementary data **4**)  Supplementary Data 4
Genes (11): PTPRN2, UGT2A3, SLC2A13, NUCB1, GRHL2, FGA, AMPD2, TBC1D1, MAP1A, FIBIN, ARL9

Column: 41467_2018_6498_MOESM7_ESM.xlsx-Sheet1-Unnamed_227
Caption: (Supplementary Table 2) to identify gene-set signatures representing highly expressed cell-type-specific genes (Supplementary data **4**)  Supplementary Data 4
Genes (10): PCDH9, POF1B, AVPI1, SPEM1, CMTM3, F2RL1, SESN3, SNED1, SPIRE1, HK1

Column: 41467_2018_6498_MOESM7_ESM.xlsx-Sheet1-Unnamed_228
Caption: (Supplementary Table 2) to identify gene-set signatures representing highly expressed cell-type-specific genes (Supplementary data **4**)  Supplementary Data 4
Genes (11): ITGA2, STK17B, SUSD4, PBX3, RERG, NANOS1, GNG4, ADAMTS4, AURKC, SEL1L, B3GNT7

Column: 41467_2018_6498_MOESM7_ESM.xlsx-Sheet1-Unnamed_229
Caption: (Supplementary Table 2) to identify gene-set signatures representing highly expressed cell-type-specific genes (Supplementary data **4**)  Supplementary Data 4
Genes (11): VCF2, BDNF, ADM, RGS10, RHOB, PLCB4, DIPK2B, MBNL2, KCNK5, TPD52L1, FYB2

Column: 41467_2018_6498_MOESM7_ESM.xlsx-Sheet1-Unnamed_230
Caption: (Supplementary Table 2) to identify gene-set signatures representing highly expressed cell-type-specific genes (Supplementary data **4**)  Supplementary Data 4
Genes (10): BIN1, SOX9, ST8SIA1, RELL1, CBX7, HCLS1, TECTB, PRAG1, MSN, CAMKK1

Column: 41467_2018_6498_MOESM7_ESM.xlsx-Sheet1-Unnamed_231
Caption: (Supplementary Table 2) to identify gene-set signatures representing highly expressed cell-type-specific genes (Supplementary data **4**)  Supplementary Data 4
Genes (11): SCGB2A1, TMED3, EHD2, PDLIM3, GARRE1, TRIM9, BPIFC, HLA-DMA, SCRN1, ERBB3, ABHD3

Column: 41467_2018_6498_MOESM7_ESM.xlsx-Sheet1-Unnamed_232
Caption: (Supplementary Table 2) to identify gene-set signatures representing highly expressed cell-type-specific genes (Supplementary data **4**)  Supplementary Data 4
Genes (11): BTN3A2, FTO, DPP6, SH3PXD2A, KITLG, RNF6, MYH10, PMAIP1, PPIC, VIM, SLC7A10

Column: 41467_2018_6498_MOESM7_ESM.xlsx-Sheet1-Unnamed_233
Caption: (Supplementary Table 2) to identify gene-set signatures representing highly expressed cell-type-specific genes (Supplementary data **4**)  Supplementary Data 4
Genes (11): BEX1, ZNF704, DYNC1I1, PLXNA2, LPIN1, HDAC9, RFLNB, MLPH, ITGA1, JHY, TLR3

Column: 41467_2018_6498_MOESM7_ESM.xlsx-Sheet1-Unnamed_234
Caption: (Supplementary Table 2) to identify gene-set signatures representing highly expressed cell-type-specific genes (Supplementary data **4**)  Supplementary Data 4
Genes (11): ARL4C, PNMA1, RIPK2, ITGB5, RAPH1, YIPF2, SESN3, JAK1, C14orf39, NCOA7, INSM1

Column: 41467_2018_6498_MOESM7_ESM.xlsx-Sheet1-Unnamed_235
Caption: (Supplementary Table 2) to identify gene-set signatures representing highly expressed cell-type-specific genes (Supplementary data **4**)  Supplementary Data 4
Genes (11): GAB1, NEXMIF, FERMT2, SLC35D4, TMSB10, CPD, GRAMD4, PIGR, MAGED1, IRAG2, PAM

Column: 41467_2018_6498_MOESM7_ESM.xlsx-Sheet1-Unnamed_236
Caption: (Supplementary Table 2) to identify gene-set signatures representing highly expressed cell-type-specific genes (Supplementary data **4**)  Supplementary Data 4
Genes (10): FXYD6, PDE4D, CNRIP1, FICD, AHR, CKMT1A, KCTD14, AHNAK, PLD1, RAB11FIP1

Column: 41467_2018_6498_MOESM7_ESM.xlsx-Sheet1-Unnamed_237
Caption: (Supplementary Table 2) to identify gene-set signatures representing highly expressed cell-type-specific genes (Supplementary data **4**)  Supplementary Data 4
Genes (11): DNAJC12, TNFRSF10B, BCAR3, AHI1, C21orf91, CRTAP, TCIRG1, RAB3C, HLF, OLR1, UXS1

Column: 41467_2018_6498_MOESM7_ESM.xlsx-Sheet1-Unnamed_238
Caption: (Supplementary Table 2) to identify gene-set signatures representing highly expressed cell-type-specific genes (Supplementary data **4**)  Supplementary Data 4
Genes (11): C3orf80, TXNIP, ITPRIPL2, TNNT3, SNAP91, C2CD2L, B3GNT2, ITGB1, GALNT2, PNRC2, AP1S2

Column: 41467_2018_6498_MOESM7_ESM.xlsx-Sheet1-Unnamed_239
Caption: (Supplementary Table 2) to identify gene-set signatures representing highly expressed cell-type-specific genes (Supplementary data **4**)  Supplementary Data 4
Genes (11): INKA1, CEMIP, GNG4, KLHL42, REST, NBEA, ZNF618, EPB41L4B, GULP1, CCL8, H2AC7

Column: 41467_2018_6498_MOESM7_ESM.xlsx-Sheet1-Unnamed_240
Caption: (Supplementary Table 2) to identify gene-set signatures representing highly expressed cell-type-specific genes (Supplementary data **4**)  Supplementary Data 4
Genes (11): C1QC, WWTR1, ZKSCAN1, SAYSD1, PTGER4, LYPD1, KIF1A, MIA2, LDHB, WDR72, DAB2

Column: 41467_2018_6498_MOESM7_ESM.xlsx-Sheet1-Unnamed_241
Caption: (Supplementary Table 2) to identify gene-set signatures representing highly expressed cell-type-specific genes (Supplementary data **4**)  Supplementary Data 4
Genes (11): HSPA1A, SELENBP1, RASGRP3, PMP22, SUGCT, GCH1, KCNJ11, FLNA, MKNK2, PTPRE, GPR142

Column: 41467_2018_6498_MOESM7_ESM.xlsx-Sheet1-Unnamed_242
Caption: (Supplementary Table 2) to identify gene-set signatures representing highly expressed cell-type-specific genes (Supplementary data **4**)  Supplementary Data 4
Genes (11): NEURL1, GSE1, ARL4D, TPBG, TMBIM1, SAMD15, LIFR, PREPL, CACNA1B, CYP3A5, ID1

Column: 41467_2018_6498_MOESM7_ESM.xlsx-Sheet1-Unnamed_243
Caption: (Supplementary Table 2) to identify gene-set signatures representing highly expressed cell-type-specific genes (Supplementary data **4**)  Supplementary Data 4
Genes (10): TCEAL3, S100A13, ATP8A1, TPT1, SPC25, RRS1, RHOC, GSTA4, ENC1, DNAAF19

Column: 41467_2018_6498_MOESM7_ESM.xlsx-Sheet1-Unnamed_244
Caption: (Supplementary Table 2) to identify gene-set signatures representing highly expressed cell-type-specific genes (Supplementary data **4**)  Supplementary Data 4
Genes (10): SAMD3, DUSP23, CD5, SESN3, CAV1, RUFY3, CCDC71L, FBXO17, CXCL5, PROM1

Column: 41467_2018_6498_MOESM7_ESM.xlsx-Sheet1-Unnamed_245
Caption: (Supplementary Table 2) to identify gene-set signatures representing highly expressed cell-type-specific genes (Supplementary data **4**)  Supplementary Data 4
Genes (11): BEX2, CNN2, CEP126, SERPINF1, MYL12A, KCNK16, FBXO32, MTUS2, NOL4, CDC25B, LMO2

Column: 41467_2018_6498_MOESM7_ESM.xlsx-Sheet1-Unnamed_246
Caption: (Supplementary Table 2) to identify gene-set signatures representing highly expressed cell-type-specific genes (Supplementary data **4**)  Supplementary Data 4
Genes (11): RBBP8, CGNL1, GALNT8, BTG2, MTUS1, ACSS1, STON1, NOL4L, SCGB2A1, TNFAIP3, VWDE

Column: 41467_2018_6498_MOESM7_ESM.xlsx-Sheet1-Unnamed_247
Caption: (Supplementary Table 2) to identify gene-set signatures representing highly expressed cell-type-specific genes (Supplementary data **4**)  Supplementary Data 4
Genes (10): SCN3B, ANGPTL4, TMEM164, DEF6, TFF1, GNAO1, CHL1, CPE, PPFIBP1, SLC44A2

Column: 41467_2018_6498_MOESM7_ESM.xlsx-Sheet1-Unnamed_248
Caption: (Supplementary Table 2) to identify gene-set signatures representing highly expressed cell-type-specific genes (Supplementary data **4**)  Supplementary Data 4
Genes (11): TMEM47, C21orf58, PJA2, RSU1, HNF1B, BEND6, ICAM1, CLIC5, GTF3C1, S100A16, QPCT

Column: 41467_2018_6498_MOESM7_ESM.xlsx-Sheet1-Unnamed_249
Caption: (Supplementary Table 2) to identify gene-set signatures representing highly expressed cell-type-specific genes (Supplementary data **4**)  Supplementary Data 4
Genes (11): ITPRID2, STAB1, COXFA4L3, AGT, ELF3, SH3PXD2B, CCND1, MXRA7, PTPRN, CNKSR2, FGFRL1

Column: 41467_2018_6498_MOESM7_ESM.xlsx-Sheet1-Unnamed_250
Caption: (Supplementary Table 2) to identify gene-set signatures representing highly expressed cell-type-specific genes (Supplementary data **4**)  Supplementary Data 4
Genes (11): CYP27A1, NENF, TTC3, TMSB15B, LATS2, CETN1, MT1G, LIMS1, IGF2BP2, IGF1R, ALDH2

Column: 41467_2018_6498_MOESM7_ESM.xlsx-Sheet1-Unnamed_251
Caption: (Supplementary Table 2) to identify gene-set signatures representing highly expressed cell-type-specific genes (Supplementary data **4**)  Supplementary Data 4
Genes (11): NEO1, GBP3, CYYR1, LGI2, CAVIN1, ANKRD50, HAGHL, IGFBP7, STK17B, RPL10L, PEG10

Column: 41467_2018_6498_MOESM7_ESM.xlsx-Sheet1-Unnamed_252
Caption: (Supplementary Table 2) to identify gene-set signatures representing highly expressed cell-type-specific genes (Supplementary data **4**)  Supplementary Data 4
Genes (9): C22orf42, PDZK1, TTYH3, POPDC1, MCC, IFITM3, TUBB3, ANO6, SLC2A3

Column: 41467_2018_6498_MOESM7_ESM.xlsx-Sheet1-Unnamed_253
Caption: (Supplementary Table 2) to identify gene-set signatures representing highly expressed cell-type-specific genes (Supplementary data **4**)  Supplementary Data 4
Genes (9): VGLL3, ATP6AP2, ENO2, FN1, MCF2L, CLMN, MTHFD2, SORBS1, MAP1B

Column: 41467_2018_6498_MOESM7_ESM.xlsx-Sheet1-Unnamed_254
Caption: (Supplementary Table 2) to identify gene-set signatures representing highly expressed cell-type-specific genes (Supplementary data **4**)  Supplementary Data 4
Genes (10): SH3GL2, ANGPTL4, JUP, GALNT3, PDP1, RIMS1, RNASE4, LRATD1, HHATL, DKK4

Column: 41467_2018_6498_MOESM7_ESM.xlsx-Sheet1-Unnamed_255
Caption: (Supplementary Table 2) to identify gene-set signatures representing highly expressed cell-type-specific genes (Supplementary data **4**)  Supplementary Data 4
Genes (10): PTK7, ZNF93, FEM1C, THRB, WDR17, CXCL16, CD53, DLG2, DGKD, FBXO25

Column: 41467_2018_6498_MOESM7_ESM.xlsx-Sheet1-Unnamed_256
Caption: (Supplementary Table 2) to identify gene-set signatures representing highly expressed cell-type-specific genes (Supplementary data **4**)  Supplementary Data 4
Genes (10): JUP, GPX1, RIMS2, SFT2D1, DOCK10, CXCL12, NOTCH2, PLXDC2, EEF1A2, RNF130

Column: 41467_2018_6498_MOESM7_ESM.xlsx-Sheet1-Unnamed_257
Caption: (Supplementary Table 2) to identify gene-set signatures representing highly expressed cell-type-specific genes (Supplementary data **4**)  Supplementary Data 4
Genes (10): SCN3A, IFI27L2, TGFBR1, DOCK11, NEBL, CLEC18B, NAMPT, S100A11, MSN, CTH

Column: 41467_2018_6498_MOESM7_ESM.xlsx-Sheet1-Unnamed_258
Caption: (Supplementary Table 2) to identify gene-set signatures representing highly expressed cell-type-specific genes (Supplementary data **4**)  Supplementary Data 4
Genes (10): LHFPL6, PHGDH, TMOD2, DMD, CDK5R1, ECM1, BCAM, LXN, TSPAN7, SLC12A2

Column: 41467_2018_6498_MOESM7_ESM.xlsx-Sheet1-Unnamed_259
Caption: (Supplementary Table 2) to identify gene-set signatures representing highly expressed cell-type-specific genes (Supplementary data **4**)  Supplementary Data 4
Genes (10): LRRC49, TMEM47, SLC25A34, SHMT2, CFI, SLC34A2, ZC3H12A, SDC2, ABCC8, EFCAB7

Column: 41467_2018_6498_MOESM7_ESM.xlsx-Sheet1-Unnamed_260
Caption: (Supplementary Table 2) to identify gene-set signatures representing highly expressed cell-type-specific genes (Supplementary data **4**)  Supplementary Data 4
Genes (10): OBP2B, FABP5, SCN1B, IFRD1, C5, VSTM2A, GRK3, CITED4, EFS, MT2A

Column: 41467_2018_6498_MOESM7_ESM.xlsx-Sheet1-Unnamed_261
Caption: (Supplementary Table 2) to identify gene-set signatures representing highly expressed cell-type-specific genes (Supplementary data **4**)  Supplementary Data 4
Genes (10): BHLHA15, OSBPL6, ERBIN, MYO3A, RPL18A, NME4, TGM2, CTSK, ERMN, BTBD8

Column: 41467_2018_6498_MOESM7_ESM.xlsx-Sheet1-Unnamed_262
Caption: (Supplementary Table 2) to identify gene-set signatures representing highly expressed cell-type-specific genes (Supplementary data **4**)  Supplementary Data 4
Genes (10): GPRC5B, RUNX3, PDE8B, VASH1, RAB3GAP2, LDHB, BACE2, GCLM, ESR1, SCG3

Column: 41467_2018_6498_MOESM7_ESM.xlsx-Sheet1-Unnamed_263
Caption: (Supplementary Table 2) to identify gene-set signatures representing highly expressed cell-type-specific genes (Supplementary data **4**)  Supplementary Data 4
Genes (10): ETV2, GLT8D2, FSTL1, TSPAN6, PRDM1, RPS6, TEX11, GPT2, FRRS1L, CPNE3

Column: 41467_2018_6498_MOESM7_ESM.xlsx-Sheet1-Unnamed_264
Caption: (Supplementary Table 2) to identify gene-set signatures representing highly expressed cell-type-specific genes (Supplementary data **4**)  Supplementary Data 4
Genes (10): H3C11, NCF2, DENND11, C12orf75, B2M, NUPR1, PIGA, EXPH5, THEM5, TMEM150C

Column: 41467_2018_6498_MOESM7_ESM.xlsx-Sheet1-Unnamed_265
Caption: (Supplementary Table 2) to identify gene-set signatures representing highly expressed cell-type-specific genes (Supplementary data **4**)  Supplementary Data 4
Genes (10): DUSP26, NALF1, C1R, SSH1, S100Z, RAB26, SULF2, TSHZ1, FUT4, MOCOS

Column: 41467_2018_6498_MOESM7_ESM.xlsx-Sheet1-Unnamed_266
Caption: (Supplementary Table 2) to identify gene-set signatures representing highly expressed cell-type-specific genes (Supplementary data **4**)  Supplementary Data 4
Genes (10): F2RL1, MYH9, RAB3C, SLC38A1, FAM53B, NBEA, CCNI, SNTB2, HLA-B, KLHL21

Column: 41467_2018_6498_MOESM7_ESM.xlsx-Sheet1-Unnamed_267
Caption: (Supplementary Table 2) to identify gene-set signatures representing highly expressed cell-type-specific genes (Supplementary data **4**)  Supplementary Data 4
Genes (10): QPRT, SMARCA1, DIPK1A, ADGRL2, RNF213, DENND2A, RAB39B, PIGT, SOD2, ID3

Column: 41467_2018_6498_MOESM7_ESM.xlsx-Sheet1-Unnamed_268
Caption: (Supplementary Table 2) to identify gene-set signatures representing highly expressed cell-type-specific genes (Supplementary data **4**)  Supplementary Data 4
Genes (8): MOB1B, THBS1, RCAN1, HPS1, CFAP144, TNKS2, EIF2S3, PRCP

Column: 41467_2018_6498_MOESM7_ESM.xlsx-Sheet1-Unnamed_269
Caption: (Supplementary Table 2) to identify gene-set signatures representing highly expressed cell-type-specific genes (Supplementary data **4**)  Supplementary Data 4
Genes (9): NES, CA8, SYNPO, ARSL, FBXO27, TOMM20, KATNAL1, CEMIP2, MCAM

Column: 41467_2018_6498_MOESM7_ESM.xlsx-Sheet1-Unnamed_270
Caption: (Supplementary Table 2) to identify gene-set signatures representing highly expressed cell-type-specific genes (Supplementary data **4**)  Supplementary Data 4
Genes (10): BEX3, ST8SIA4, RDH10, TBL1X, FBXO28, FRMD8, SERINC2, GLCCI1, FMNL3, WNT5A

Column: 41467_2018_6498_MOESM7_ESM.xlsx-Sheet1-Unnamed_271
Caption: (Supplementary Table 2) to identify gene-set signatures representing highly expressed cell-type-specific genes (Supplementary data **4**)  Supplementary Data 4
Genes (10): RAPGEF1, NUMBL, EHD4, PALM2AKAP2, FLNA, CTNNA2, FGF2, AGFG2, SERPINA1, MIA2

Column: 41467_2018_6498_MOESM7_ESM.xlsx-Sheet1-Unnamed_272
Caption: (Supplementary Table 2) to identify gene-set signatures representing highly expressed cell-type-specific genes (Supplementary data **4**)  Supplementary Data 4
Genes (10): ARHGAP18, MAP7D2, DUSP4, ABR, CTNNA1, SEC23A, GRM4, ATP8B1, CLGN, FGG

Column: 41467_2018_6498_MOESM7_ESM.xlsx-Sheet1-Unnamed_273
Caption: (Supplementary Table 2) to identify gene-set signatures representing highly expressed cell-type-specific genes (Supplementary data **4**)  Supplementary Data 4
Genes (10): KLHL1, NLGN2, FICD, ETS2, FKBP11, IRX1, KDM7A, JARID2, GNPNAT1, C1orf198

Column: 41467_2018_6498_MOESM7_ESM.xlsx-Sheet1-Unnamed_274
Caption: (Supplementary Table 2) to identify gene-set signatures representing highly expressed cell-type-specific genes (Supplementary data **4**)  Supplementary Data 4
Genes (10): MARCKSL1, STMN2, EFNA1, GET4, C2orf72, ARHGDIB, SLC7A11, PCLO, DSE, MAP1B

Column: 41467_2018_6498_MOESM7_ESM.xlsx-Sheet1-Unnamed_275
Caption: (Supplementary Table 2) to identify gene-set signatures representing highly expressed cell-type-specific genes (Supplementary data **4**)  Supplementary Data 4
Genes (10): GJC1, EDNRB, SIRPA, MTMR7, ISOC1, PIM3, TST, PTPRK, SPEG, ZNRF1

Column: 41467_2018_6498_MOESM7_ESM.xlsx-Sheet1-Unnamed_276
Caption: (Supplementary Table 2) to identify gene-set signatures representing highly expressed cell-type-specific genes (Supplementary data **4**)  Supplementary Data 4
Genes (10): GLCE, SCML2, LXN, STXBP6, GPC6, TRIM47, TMC5, ASCL1, RCL1, NKX2-2

Column: 41467_2018_6498_MOESM7_ESM.xlsx-Sheet1-Unnamed_277
Caption: (Supplementary Table 2) to identify gene-set signatures representing highly expressed cell-type-specific genes (Supplementary data **4**)  Supplementary Data 4
Genes (9): ESRRG, AQP8, NKX2-2, APH1B, SAT1, SYNM, CCN2, CACNA1D, KIAA0040

Column: 41467_2018_6498_MOESM7_ESM.xlsx-Sheet1-Unnamed_278
Caption: (Supplementary Table 2) to identify gene-set signatures representing highly expressed cell-type-specific genes (Supplementary data **4**)  Supplementary Data 4
Genes (9): GLRA3, BNIP3L, SEL1L3, HSPB6, MRAS, NFKBIZ, LHFPL2, ATAD3C, TAC1

Column: 41467_2018_6498_MOESM7_ESM.xlsx-Sheet1-Unnamed_279
Caption: (Supplementary Table 2) to identify gene-set signatures representing highly expressed cell-type-specific genes (Supplementary data **4**)  Supplementary Data 4
Genes (10): SH2D4A, NR4A2, GLRB, CSTPP1, CBX4, EGFR, RPL36A-HNRNPH2, JAM3, IRX4, CPE

Column: 41467_2018_6498_MOESM7_ESM.xlsx-Sheet1-Unnamed_280
Caption: (Supplementary Table 2) to identify gene-set signatures representing highly expressed cell-type-specific genes (Supplementary data **4**)  Supplementary Data 4
Genes (10): DNAJB4, ATP2B1, SLC15A1, MYH14, ITGB3, CACNA2D1, COLGALT2, EGFR, LHFPL2, LMCD1

Column: 41467_2018_6498_MOESM7_ESM.xlsx-Sheet1-Unnamed_281
Caption: (Supplementary Table 2) to identify gene-set signatures representing highly expressed cell-type-specific genes (Supplementary data **4**)  Supplementary Data 4
Genes (9): SSBP2, MYT1L, VWA1, ADGRA1, BNIP2, MYL12B, UGCG, ZFP36L1, PHF1

Column: 41467_2018_6498_MOESM7_ESM.xlsx-Sheet1-Unnamed_282
Caption: (Supplementary Table 2) to identify gene-set signatures representing highly expressed cell-type-specific genes (Supplementary data **4**)  Supplementary Data 4
Genes (8): GRIN2A, CDK2AP1, ARHGEF40, DSC2, SURF2, ZNF813, C2CD4A, CD2AP

Column: 41467_2018_6498_MOESM7_ESM.xlsx-Sheet1-Unnamed_283
Caption: (Supplementary Table 2) to identify gene-set signatures representing highly expressed cell-type-specific genes (Supplementary data **4**)  Supplementary Data 4
Genes (9): TFPI, IFITM1, DHRS3, GPC6, GRM1, HYOU1, CNN2, TRIB3, GYG2

Column: 41467_2018_6498_MOESM7_ESM.xlsx-Sheet1-Unnamed_284
Caption: (Supplementary Table 2) to identify gene-set signatures representing highly expressed cell-type-specific genes (Supplementary data **4**)  Supplementary Data 4
Genes (9): KLF6, RPH3AL, PTPRD, RCC2, IDH2, RTL5, LAIR1, HAP1, SH3KBP1

Column: 41467_2018_6498_MOESM7_ESM.xlsx-Sheet1-Unnamed_285
Caption: (Supplementary Table 2) to identify gene-set signatures representing highly expressed cell-type-specific genes (Supplementary data **4**)  Supplementary Data 4
Genes (9): HMOX1, PPIC, NR5A2, GFOD2, IL17RB, FGF14, SSC5D, SKAP2, CNTN5

Column: 41467_2018_6498_MOESM7_ESM.xlsx-Sheet1-Unnamed_286
Caption: (Supplementary Table 2) to identify gene-set signatures representing highly expressed cell-type-specific genes (Supplementary data **4**)  Supplementary Data 4
Genes (9): KBTBD2, FAM171A1, ZNF789, FTH1, C15orf61, ALPK3, IFIT1, SLC5A4, GJD3

Column: 41467_2018_6498_MOESM7_ESM.xlsx-Sheet1-Unnamed_287
Caption: (Supplementary Table 2) to identify gene-set signatures representing highly expressed cell-type-specific genes (Supplementary data **4**)  Supplementary Data 4
Genes (8): TPM3, IGFL2, CSGALNACT2, OR1B1, LURAP1L, SLC12A7, IL20RA, CDR2L

Column: 41467_2018_6498_MOESM7_ESM.xlsx-Sheet1-Unnamed_288
Caption: (Supplementary Table 2) to identify gene-set signatures representing highly expressed cell-type-specific genes (Supplementary data **4**)  Supplementary Data 4
Genes (9): MOB3B, ITM2A, GCNT2, CEACAM19, NCOA3, P4HA3, KCNK9, HES1, PGM2L1

Column: 41467_2018_6498_MOESM7_ESM.xlsx-Sheet1-Unnamed_289
Caption: (Supplementary Table 2) to identify gene-set signatures representing highly expressed cell-type-specific genes (Supplementary data **4**)  Supplementary Data 4
Genes (8): CBL, LDLRAP1, SVIP, KCTD17, TCIM, NXF2, TMEM41A, DEFB126

Column: 41467_2018_6498_MOESM7_ESM.xlsx-Sheet1-Unnamed_290
Caption: (Supplementary Table 2) to identify gene-set signatures representing highly expressed cell-type-specific genes (Supplementary data **4**)  Supplementary Data 4
Genes (9): KISS1R, AIRE, ATP1B3, CFL2, AHR, HEPACAM2, FA2H, ABLIM1, MFAP4
